Paper: PMC10719361
Source: Rummagene, which extracts columns of genes from supplementary tables. Genes are given as human symbols even where the study used another organism, and not in the table's order.

Column: 41598_2023_49488_MOESM15_ESM.xlsx-1-Unnamed_1
Caption: the pathway was not found to be significantly enriched at 24 hpi (Supplementary table **3**)  Supplementary Information 15
Genes (13): E2F6 NR4A1 FOS VEGFA EGR1 GPHRB CRELD2 ADH1C PCP4 DUSP2 ZFP36 LRATD1 IER2

Column: 41598_2023_49488_MOESM15_ESM.xlsx-1-Unnamed_2
Caption: the pathway was not found to be significantly enriched at 24 hpi (Supplementary table **3**)  Supplementary Information 15
Genes (18): MT-ND6 MT-ND4 MT-ND2 H2AC17 GSTM2 MT-ND5 MT-CYB MT-CO1 MAP6D1 PAQR6 MT-ND1 MT-ATP6 MT-ND3 MT-ND4L MT-CO2 MT-ATP8 KLHL11 MT-CO3

Column: 41598_2023_49488_MOESM15_ESM.xlsx-1-Unnamed_4
Caption: the pathway was not found to be significantly enriched at 24 hpi (Supplementary table **3**)  Supplementary Information 15
Genes (65): DNAJC3 ZMYM5 FUT1 HBEGF GADD45A TCP11L2 LARP1B TNFRSF12A FBXO16 CSRNP1 DDIT3 RGS16 TIPARP RHOB HERPUD1 COQ10B ATF3 LURAP1L DUSP6 SEC24D INSIG1 ARRDC3 ZC3H12C VCPKMT EDN1 GDF15 DUSP1 CCN1 SIK1 TM4SF1 CDKN2AIP XDH YOD1 KRT20 EAF2 ZBTB43 EREG TENT5A CXCL2 REG4 RND3 PTGS2 IL1A IRAK2 FICD TSC22D2 KLF6 ANKRD1 GPCPD1 CXCL8 ZFAND2A MANF DNAJB9 NABP1 RASSF1 SERTAD1 CCN2 EIF2AK3 PPP1R15A DDIT4 MXD1 MIS12 ERRFI1 SLC25A25 CXCL3

Column: 41598_2023_49488_MOESM15_ESM.xlsx-1-Unnamed_7
Caption: the pathway was not found to be significantly enriched at 24 hpi (Supplementary table **3**)  Supplementary Information 15
Genes (34): EGR2 CRBN ZNF77 GOLT1B ID1 CENPK FOSB ZBED8 SOWAHC GADD45B COMMD8 EGR1 RHOB BTG2 CLK4 KLF6 CCN2 BET1 DUSP5 IER2 SIK1 IGF2 HBEGF FOS RGS2 TRIB1 JUN IER3 CCN1 IRF2BPL AP1S2 ZFP36 NEIL1 DUSP1

Column: 41598_2023_49488_MOESM15_ESM.xlsx-1-Unnamed_8
Caption: the pathway was not found to be significantly enriched at 24 hpi (Supplementary table **3**)  Supplementary Information 15
Genes (643): SBNO2 SEMA3A NUDT14 PTPN14 TMEM69 COA1 HES4 SC5D GSTT2 ZNF37A CARMIL2 CAPZA2 NKAIN2 ZNF738 KIF15 BDKRB1 CCDC77 GPALPP1 SGCB USP33 RILP ACAD8 ZNF449 ABRACL MT1G FBXL18 LIMA1 TCF7L2 RICTOR VAT1 TOMM40 H2AC17 DBT PSAT1 RAB35 SACM1L TMEM185A TMCO6 SNRNP48 MBNL1 ST6GALNAC6 CEACAM5 CFAP44 SARS2 GNG2 EIF2S3B NTN1 KLF13 PSD4 RLN2 PWP2 ACTR2 IPO5 CRYBG2 WTIP ARHGEF19 SFR1 CPEB4 CRELD1 ARRDC1 TIGD1 ATP1A1 CLASP1 BKGD USP43 RPS6KA2 ZNF780A RAD54L GLS2 CETN3 WHRN ALDH3A2 LDLRAP1 GPX8 PTGFRN ENKD1 PTGR2 MT-ND1 KBTBD7 SET H4C3 FCHO2 FARSA DDX51 GNPDA2 GMDS CNPPD1 SMIM12 SLC6A8 TNNC1 SEMA5A MFGE8 MRPS33 PRR11 SH3BGRL2 LIMK2 KIF4B ATRIP YWHAE ZNF320 EPG5 NME1 MACF1 DCAF17 HNRNPA3 ATXN3 GSTP1 MT-CO2 TXNDC5 SLC35G1 URAD LRRC8A PIAS1 TRIP12 ZGRF1 KIFC3 STEEP1 MDFI HLA-DPA1 CSNK1G1 SLCO4A1 RAB24 SLC29A1 TPST2 TUBB3 PIGF PSMD8 KLRG1 MAPKAPK3 HOPX MORF4L2 NUP43 ZBTB48 RPS24 SPINDOC SERPINI1 KLF11 CEACAM1 HADHB MKNK2 RBM41 ACOT2 PTCD3 ASB9 SERPINB8 POMK OAT MBD1 SOCS7 AKAP12 SPAG4 SCYL1 KCTD11 PPARD CAB39L MRPL42 BBS5 PRR14L NUP85 ZNF212 PDZK1IP1 GCN1 NOP16 HIPK2 OSR2 HDAC1 ODF2L CBL EPM2AIP1 PLCB1 EI24 CENPE KIF27 UBA2 KLHDC10 ROPN1B ZFP2 DPH6 FBXO48 RPGR MRPS18C TTC8 PSCA PPP1R3F PRKCZ C6orf136 AKAP6 ANKRD9 PHIP PLEKHA8 CHPF2 SHC1 C19orf38 WDR35 WDR48 SRPK1 C2orf92 SGTB ZDHHC2 KLF7 TRMT13 SPINK4 DNAH17 VPS35L ZNF526 HPDL UAP1L1 MUTYH DNAJC1 TDP2 NDC80 NOX1 RHEB OAF TTC21B SPHK1 RAD9B WDR5 TTC14 DYNLT1 INTS15 ETAA1 LYRM2 N4BP2L2 TMEM67 TTK RPS9 ORC3 PARD6G SLC38A9 NOSTRIN ACAA1 RNF166 H2AC8 BORCS6 PLAC1 LRRIQ3 ATP5MJ ATP5PF MT-ND4L COMMD5 SLC4A11 H4C16 EHD1 MRPL41 RNF4 PTTG1 TM4SF4 SNAPC4 COX18 MUC20 TMA7 DENND1B HNRNPA1L3 TMT1A PPP1R3E HOXA3 MRPL47 OAS3 TP53 CNOT3 GEMIN2 DPP9 TAC3 KIF1A TFF3 COP1 DTD2 DENND6B TGIF1 VPS72 MLF2 SMG5 PEX39 NECAP2 AGO2 FUS RNF13 HIPK1 MT1A MCTS1 KIF1B PPM1G NIT2 MRPL35 TMEM107 LARP6 KATNIP PTPRS MTLN BOLA3 GLUL TAFA2 NUSAP1 CNTD1 CES1 ZNF862 PHF14 MT-ND6 STK31 NUP42 RPL36AL PRKRIP1 ZNF624 GABPB2 CDRT4 ZNF513 ZNF480 CIPC QSOX2 DHRS4L2 AGA EIF2S3 TMEM129 AP1M2 SEC31B NR1D1 APOH AK3 SRCAP CLASRP TRANK1 CYP2S1 ARHGAP44 MRPL14 AKR1C3 FNDC3A GDI1 PHF1 C4orf36 SIDT1 DAPK3 C3 RNF170 MTBP REXO4 GDA ANP32B RIPK3 POLR2A DMRTA2 ZNF19 COPG2 ZNF672 UGT1A6 GSKIP CEP63 CARMIL1 UBE2L5 ARHGAP33 EPHX1 CTU1 AP5Z1 E2F4 KDELR3 TOM1 VPS41 FLNC ANP32E NMNAT3 GPHN MT-ND5 C9orf85 FAM171A1 BZW1 BROX KSR1 SHANK2 DAP UBE2M DPH5 B3GALNT1 ZNRF3 PSMA2 COL4A2 SNRPE RIC8A KCNMB4 BAP1 RGP1 GET4 HGSNAT HMGB3 FABP3 ANKRD22 ASB6 CLSTN3 LYPD3 TRAPPC2 BAIAP3 UVSSA CDK4 ZNF768 INPP5D HYOU1 MST1 TNC LZTS3 NIF3L1 SP5 INTS5 IFT80 PAF1 RGL3 EHBP1 ANGPTL4 ACTB FANCI AP3D1 ZNF572 SERBP1 GNL1 SLX4IP TCF24 DBF4B DNAJC10 AKT1S1 PSIP1 EIF4G1 STX4 SRM EIF3L DNAJB2 PLEKHA2 NPM1 ERC1 ZNF598 APH1A CLEC16A DPH1 NIPAL2 KIF22 NUP62CL RRM1 TMSB4X INHBB POT1 ZFPL1 WASF2 TMEM126A DNAL1 SNX27 GRAMD1A FAM50A CEP97 ORC4 FBXO4 BPHL SGO2 SMIM29 RAPGEF3 ZNF563 TBC1D2 ARPC3 MPV17L2 CENPM BAHD1 CYC1 PNPO NUP107 MTERF2 PDP2 PMS2 COX6B1 TFAM PGGHG NUDT8 SUN2 RPS6KB2 SNX8 KLF15 FUBP1 TAGLN PRKCD KLC4 STK11IP SF3B2 ECT2 GCDH TRIP10 CAPZA1 ETFA FXN RHOD WDR19 MGST3 ZNF219 CACHD1 CEP112 RNF38 VPS37C CASP2 ADCY7 UBE2V2 PFDN4 GOLGA8A MRPS27 LIN7C APOL6 OCIAD1 LSM10 RPL37A C19orf12 XRCC5 LCA5L SDHAF4 CASP4 MPHOSPH9 CHURC1 FAM81A BCAR1 FBRS MYLK GDPD1 POC1A CBX8 SLC43A3 CRIPTO3 PDE9A CCNE2 ALDH3B1 MT-ATP6 CIAO2B CUL5 RFX2 ZCCHC12 SLC29A2 BAIAP2 PPIB P2RX6 MISO1 SGK2 TBC1D5 RNF7 ZNF701 JADE1 ZNF384 NFKBID LEMD1 MYL12B UNC93A ZC2HC1A SAMD4B CINP LGALS8 DUSP19 SPTSSB ACER2 RAD51D RRP1 MTMR11 SUB1 UPF3A C5orf63 MCOLN2 SMAD7 DNASE1 IBA57 ATP9A SERPINB5 TAF8 ORC2 PLEKHO2 TNS1 CNOT2 ENOSF1 STAU2 SPC25 WDR1 POLE4 KRR1 EMC2 DOCK1 OGA NAE1 S100A10 ACTL6A NR2C1 TAB3 PQBP1 EIF4E BTN3A2 MTHFS RMI1 TRIM11 SCOC CDK2AP2 GATD1 SLC7A5 FCRLA MT-CYB SPIDR SLC16A14 ENO2 BPNT1 BRMS1 SPRYD4 TRAF4 ATG101 ETNK1 AHCYL1 CCDC30 NLGN3 ZNF33A MED7 PARP11 DRAM1 DTX3L SKIDA1 WDFY2 ZC3H13 PHYKPL COQ2 KNL1 ARID5A EIF2AK2 EBP SGTA PHETA2 ZNF891 RPL41 SIRT5 ZBTB4 TADA2A CAMP MROH6 YAP1 RAB26 MYH10 TMEM209 MTAP MVD NCMAP TIAM1 APEX2 OGT LY6D SELENOM TRIP4 EME1 KIAA1671 SKA1 TTC39B

Column: 41598_2023_49488_MOESM15_ESM.xlsx-1-Unnamed_9
Caption: the pathway was not found to be significantly enriched at 24 hpi (Supplementary table **3**)  Supplementary Information 15
Genes (627): MID2 H2AZ2 SPECC1L NEMF PARS2 STARD4 APOBEC3B APTX C1QTNF1 NASP CCT5 IFI30 ENAH NDUFB6 KLHL17 EVX1 AMDHD2 MATCAP1 PRRT2 FGFR2 IFITM1 CCDC68 RPL9 SRSF6 NUP205 PPP6R3 STKLD1 PARVA ZNF362 FASTKD4 MRFAP1L1 ASAP3 NHEJ1 MFSD1 SCLY SH3BGR RALGAPA2 AP4S1 ACOXL UBXN11 ESRP2 FLII ELP4 CYB561A3 WASHC2C PABIR3 GHITM RBM5 RASSF6 MAP6D1 LMBR1L SLC2A12 PLXND1 ACOT11 SLC30A1 DYNLL1 PCNX4 ADPGK INTS4 FGF21 ITFG1 STYK1 TRIM26 BHLHE41 KANSL1 AURKC HSD17B4 PIK3R2 SOX12 SCNN1D THADA DBNDD2 MEGF8 HDGF NPM2 SLC34A2 RPL18A OBSCN SRSF7 SDR42E1 KRT8 ST6GALNAC4 HINFP ZNF799 ENO3 TTC32 ATAD1 MAPRE2 SLC16A13 SLC35F5 DNMT3A NGLY1 MLLT10 PRKCSH LAMP1 TIMM23 AOPEP ZNF254 MRPL33 SRFBP1 DDX50 ANKMY2 MATR3 SHKBP1 CDK18 RMND1 GRHL2 ZBTB17 RHBDD3 ALDOC CREBZF EBF4 ARSJ ZNF141 KIF13B PPFIBP1 ZNF75A ZNF816-ZNF321P SRCIN1 RNFT1 PTOV1 ZSCAN32 FOXA2 BPGM TAF1D COL1A1 EHBP1L1 SETD7 VEZT TMEM268 REEP3 RPS6 EMP1 ERVH48-1 PSMD13 NDRG4 CRTAP COX4I1 UBE3C ELP2 ARSA BRI3BP ZNF195 ZC3HC1 VASN ATR MUC3A GNAZ H3C10 DYRK1B DPM1 MANEAL RPL7A KLF5 ALDH6A1 TAF5L DISP1 MYO7A PPIG TMEM45A CGRRF1 PDK3 PYCR2 RINT1 EPB41L4B BBS7 KCNQ1 HTR1D RBM25 CDAN1 GPRIN2 PCBD2 CYB5D2 LAP3 ERP29 DNM1 TUBE1 MAPK3 MRPS28 ST3GAL3 GPD2 OXA1L RPS26 VAMP3 NAA30 ZNF593 PILRB TSPAN17 AGRN EIF3B ABCA3 WDR82 PIR RCCD1 ANP32D MMGT1 PA2G4 AKIP1 MYL12A VANGL1 KCNJ11 NOTCH3 COTL1 MIER1 OXR1 WRAP73 UTY FAM234A QRICH2 MT1M RAET1E ZNF197 MTCL2 DBF4 CD44 MTHFSD BSG INPP5K TCEA1 MKI67 STRADB ING3 TAB2 CHST14 MGAT4A RMP64 C21orf91 NOP53 TOR1AIP2 ZDHHC12 RGL2 UHRF2 TAF7 NOL11 SCRN2 WDR73 CMSS1 TCEANC ZSWIM1 SLC23A3 APOBEC3F NDUFAF5 M6PR MRPS34 TCHP DNAAF9 FBXO41 FBXO8 CTSZ TMEM198 RNF2 SEC23A IQCE SEPTIN6 ZNF329 ZNF23 WBP11 SFPQ MCF2L RAB27A PARL TGFB1I1 RSBN1 METTL26 DAP3 E2F1 IFT74 RBM39 CCDC126 TXN MRPL57 SLC39A9 BTBD1 AMPD3 BCKDHB PTPN3 ZNF511 STXBP6 HDAC8 PPIC SOCS2 PRODH TPRG1 BIVM-ERCC5 GRN VARS1 RPL12 TRMT5 MRPL21 CS NUDCD1 TAPT1 UFM1 CMTR2 TMEM70 DTNBP1 SDC1 TMEM164 HDAC3 FAM8A1 STX1A SNRNP40 RNF34 CDC42EP5 POLR3G PCGF6 PIAS2 TGM1 PARVB INCENP ZRSR2 ZNF7 GART CRTC2 BAMBI THRAP3 KRT81 SEPTIN4 ATF7IP NMD3 FUZ TNIP2 FAM209A IFT52 DDX47 ELK3 DHTKD1 D2HGDH NLN ICMT C1orf116 WDCP KLHL24 ARHGEF3 DMTN ELK4 CPS1 PCGF2 FCHSD1 APLP2 PCNT NHS SAP30L MRPS23 SMDT1 KLRC4-KLRK1 RBM28 TMED8 ERI2 ATXN10 L3MBTL2 PTPN4 P2RY1 H1-2 CMC2 MAPK13 CHST12 NEO1 ITGA7 PARP3 ENTPD2 STRBP RXYLT1 SUMO2 PTAFR KPNB1 TSC22D1 FIRRM VPS33B MTA2 SCARA3 DMAC2 SLC16A9 UCK2 CAPN5 CSPP1 TRAPPC6B CDK20 AKR1B15 MLXIPL TIMP1 ZNF566 APLP1 FBXL8 NUP210 CRIP1 ESAM USP49 SNX5 UTP3 RACK1 ZNF428 NR2C2AP KIF9 YARS2 AKR1C1 PHF20 NUCLEOLIN MSL2 SIMC1 ZNF433 ATF2 AGTRAP EFNB2 EIF1AY CCDC191 SIAH1 TMX2 CTNNBIP1 TCEAL1 LRRC27 FABP1 LY75 RNF14 GANAB KDM1B TNK1 HDDC3 GDPD3 WDR6 CAPZB TOP2B FRMD4B SRA1 NCBP3 MYNN CHIC2 TNFSF15 MAN1A2 MED20 DPYSL3 MYOM2 PHLDA2 SF3A1 PLPP1 SF3B6 AURKB ME1 GLIPR1L2 TIRAP MPP7 CHAC1 TMEM41B PDGFRB ZNF333 ATOX1 SIX4 TIMM44 KIAA0753 POLR3F ZNF557 ZNF397 PARD6A SMOX RPS29 CTNS ZNF444 ACTR5 GCFC2 SMKR1 SHLD1 CFAP97 FEM1B MTMR2 DHX32 ENTREP3 TLE3 APIP MDFIC EMG1 UBA6 ZNF764 PSMA5 SH3TC1 ZNF148 THOC5 FOXN3 ERMP1 MINDY4 GOLPH3L SCAF8 USP16 TRMT10B C1orf74 SLC38A5 NUP88 YTHDC2 TMCC3 SEPTIN3 SCD FAM149A RPS23 TAF11 NOP58 CAMK1D MDH2 HACD1 STK17B RAB3A TXNIP MRPL28 DLG3 TMBIM1 SNRPA1 KLHL36 DNAI4 PLCD1 IMP3 EIF3H ALKBH4 RGS5 SLC2A4RG RCOR3 PSMC2 CLASP2 CDK8 NIP7 ARHGEF39 SOCS5 PPP1R10 ZNF564 MEMO1 PHYH ZBTB38 LAMA2 CRACR2A TCERG1 TMEM232 NDUFV1 STK10 FOXC1 ACBD4 TYW2 GMEB1 EDA POLR1C ARRB1 SNX2 CYP3A5 RPAP3 ANTXR2 RAD23B AKAP11 ENOX2 C19orf33 OSBPL9 FCSK HACL2 MAPK1IP1L ZNF337 PRPF40A MIS18A ANKRD29 C12orf43 ZNF225 MRPS15 TASOR SRPX FOXO4 STEAP3 CBLB TRPM6 CCDC91 ARAP1 GTF2B MINK1 FCHSD2 ZNF124 MOSPD1 ZNF808 SLC12A8 MAX NPR3 SHFL ZNF318 NDUFC2 CMTR1 VPS13A MACC1 MARCHF2 KIAA1328 ZBTB22 ZMYM6 MCM2 SHCBP1 SLC38A3 PRRG2 MRRF GAS6 CFAP96 LAMC2 OST4 SLC19A3 TIMM50 EIF4EBP2 TMEM88 SPECC1 AUNIP FDXR ADD3 PTDSS2 WDR83OS RHOT1 LEMD3 FLOT1 EIF2B3 USP27X RAB4A PIN4 PRDX1 MXD3 AASDH TMEM8B EIF2D RCN2 TNS4 ZNF502 TSLIG3C TMEM52 CDC34 KREMEN1 PELI2 PYCARD STAP2 FER POLR1D COX17

Column: 41598_2023_49488_MOESM15_ESM.xlsx-1-Unnamed_12
Caption: the pathway was not found to be significantly enriched at 24 hpi (Supplementary table **3**)  Supplementary Information 15
Genes (6): H1-5 H3C2 H2AC20 H1-3 EPOP KLF2

Column: 41598_2023_49488_MOESM14_ESM.xlsx-1-Unnamed_1
Caption: by the higher number of DEGs on the later comparison (n = 197 and 6**2**)  Supplementary Information 14
Genes (12): FOSL1 ZFP36 EGR1 AHDC1 H2BC15 DUSP2 H2AC11 FOS NR4A3 RPSA MAFF DUSP5

Column: 41598_2023_49488_MOESM14_ESM.xlsx-2-Unnamed_1
Caption: by the higher number of DEGs on the later comparison (n = 197 and 6**2**)  Supplementary Information 14
Genes (160): CEBPB RIPK4 TENT5B CCN2 ZC3H12C ZNF140 CDC37L1 MXD1 LINS1 SUCO CLIP4 CXCL8 MAFF TENT5A PTBP2 MCPH1 FKBP14 NR4A3 ZNF823 TRIM36 CD164L2 ZBTB43 ZNF57 CDC25A SLC25A33 DUSP1 YRDC ZNF699 ANKRD1 HAPSTR1 ATF3 ZBTB49 RND3 MAP3K14 HBEGF PARD6B DTNA SPTBN4 NEURL3 TNFAIP3 GPCPD1 CDR2 EIF2AK3 NDEL1 CXCL3 EGR2 CRYAB EPC1 INSIG1 SEC31A EDN1 APOD SELENOS REG4 WHAMM PRDM4 EREG PPP1R15A ZMYM5 CEP85L COG3 MPZL3 RAB30 ZNF416 HERPUD1 IL10RA UBA7 TSC22D2 JUN RASSF1 ERRFI1 IER3 RP9 NFKBIB LONRF3 KRT20 NRBF2 DNAJC27 LURAP1L NRARP ARRDC3 ZNF184 PDP1 LARP1B GADD45A TIPARP TASP1 CSRNP1 ZNF527 SELENOK SLC25A32 KLF6 FUT1 ECHDC2 XDH DDIT4 ZNF555 USPL1 BHLHE40 FOSL1 TMEM39A MIS12 ARRDC4 FUT4 MCL1 CCNYL1 MSH6 NFXL1 ZNF165 DUSP5 DDIT3 FICD DUSP10 HERC1 PIGA P2RX1 RAPGEF2 SEC24D AKIRIN1 THUMPD2 JMJD6 USP36 SLC2A3 CDKN2AIP SIK1 SYBU CXCL2 MAPK6 DNAJC3 FBXO16 RGS16 PGM3 CCN1 IL1A SLC25A25 GSTM2 ZNF543 BICDL2 PIM3 DCUN1D2 TSPYL2 TM4SF1 ARHGAP33 UGCG GZF1 XBP1 GPR3 SLC20A1 DNAJB9 IRAK2 CREB5 SESN2 SLC7A11 LRIG2 TUFT1 NFIL3 HRH1 SIAH2 MANF NABP1

Column: 41598_2023_49488_MOESM14_ESM.xlsx-3-Unnamed_1
Caption: by the higher number of DEGs on the later comparison (n = 197 and 6**2**)  Supplementary Information 14
Genes (17): BACE2 SERPINA1 GPHRB UBE2L6 KRT20 MTRR MEGF8 HSPA6 CRYAB RIMS3 ATP8B3 FAM24B DMKN LRRCC1 ZNF518B ARL2 ACVR2A

Column: 41598_2023_49488_MOESM13_ESM.xlsx-1-Unnamed_1
Caption: cells at 24 hpi showed the lowest number of DEGs (Table 2, Supplementary table **1**)  Supplementary Information 13
Genes (80): ATF3 HERPUD1 JUN CSRNP1 INSIG1 ZBTB43 FICD CDKN2AIP RASSF1 RHOB DUSP2 RND3 LARP1B HBEGF TENT5A SIK1 VCPKMT GPHRB DUSP1 EIF2AK3 EGR2 GPCPD1 VEGFA CXCL2 EREG PPP1R15A TSC22D2 DDIT4 ZFAND2A REG4 MIS12 EAF2 EDN1 IRAK2 MXD1 ARRDC3 ADH1C ZC3H12C YOD1 RGS16 GADD45A E2F6 KLF6 PTGS2 CXCL3 GDF15 ZFP36 IL1A SEC24D FUT1 KRT20 ANKRD1 EGR1 LRATD1 SERTAD1 MANF TNFRSF12A TM4SF1 PCP4 ERRFI1 FOS XDH TIPARP LURAP1L DNAJC3 ZMYM5 NABP1 SLC25A25 CCN1 CCN2 CXCL8 TCP11L2 FBXO16 DUSP6 COQ10B DDIT3 CRELD2 DNAJB9 NR4A1 IER2

Column: 41598_2023_49488_MOESM13_ESM.xlsx-3-Unnamed_1
Caption: cells at 24 hpi showed the lowest number of DEGs (Table 2, Supplementary table **1**)  Supplementary Information 13
Genes (134): PPP1R15A IER3 REG4 THUMPD2 EIF2AK3 SPRY4 OSGIN1 TNFRSF12A H2AC11 ARRDC3 UBC ZMYM5 SERTAD1 JUN PGM3 TIPARP BHLHE40 MAP3K8 UAP1 ZC3H12A FKBP14 CEP85L PTBP2 DNAJC27 EAF2 XDH LARP1B GPCPD1 CDR2 AMOTL2 HBEGF DUSP10 ZFAND2A DNAJB9 SESN2 MAFF SERTAD3 FUT1 ANKRD1 SGK1 TNFAIP3 SLC25A25 NFKBIB RGS16 CCN1 DUSP4 RHOB FOSL1 ZBTB43 RND3 MPZL3 PDP1 PEAR1 LURAP1L KLF6 DUSP1 RAB12 ZNF165 COQ10B ZNF527 IRAK2 FOSB FBXO16 CXCL3 PTGS2 CXCL2 CCN2 NR4A3 KRT20 GDF15 HERPUD1 TSC22D3 YOD1 MSH6 GADD45A EDN1 ZBTB49 H1-5 TUFT1 SEC24D EREG CXCL8 TSC22D2 MAPK6 LONRF3 RASSF1 SIK1 XBP1 MANF IL1A DCUN1D2 PLK2 CREB5 DUSP6 SLC2A3 YRDC FICD SELENOS TCP11L2 TSPYL2 PRDM4 USP36 PARD6B VCPKMT MCL1 DNAJC3 DDIT3 INSIG1 CLIP4 MIS12 EGR2 IL10RA TENT5A NRBF2 PIGA CSRNP1 CCNYL1 EPHA2 ZNF460 TDG ATF3 HRH1 ESRP1 DUSP5 MXD1 OVOL1 CDKN2AIP TM4SF1 ERRFI1 DDIT4 ZC3H12C MAP3K14 ZNF699 NABP1

Column: 41598_2023_49488_MOESM13_ESM.xlsx-5-Unnamed_1
Caption: cells at 24 hpi showed the lowest number of DEGs (Table 2, Supplementary table **1**)  Supplementary Information 13
Genes (45): EGR1 ZFP36 HBEGF IRF2BPL ZNF441 GADD45B EGR2 SOWAHC FOSB RHOB IGF2 ITGAE CLK4 FASTKD1 ZNF77 COMMD8 TRIB1 RGS2 ID1 CCNC AP1S2 KLF2 NEIL1 H1-5 SIK1 BTG2 FOS H2AC20 GOLT1B DUSP1 DUSP5 ZBED8L BET1 CCN1 IER2 CENPK ZBED8 IER3 H1-3 DUSP6 CD58 KLF6 CCN2 CRBN JUN
